Paper: PMC13533303
Source: Rummagene, which extracts columns of genes from supplementary tables. Genes are given as human symbols even where the study used another organism, and not in the table's order.

Column: FEB4-9999-0-s004.xlsx-Nascent_RNA_seq_Ionomycin-Nascent_RNA_sequence_results_after_Ionomycin_treatment
Genes (180): AARS1, ABTB3, ACAT2, ADAM10, ADM2, AEBP1, ANKRD28, APBB2, ARC, ASNS, ASS1, ATF3, ATP2A2, ATP6V1B2, ATP6V1C2, BACH2, CA5A, CALR, CANX, CD69, CDK2AP2, CEBPB, CFAP74, CHAC1, CKS2, CLEC16A, COXFA4L2, CREB3L2, CRELD1, CRELD2, CST7, CTBS, CXCR3, CYFIP2, DAD1, DDIT3, DHCR7, DNAJB11, DNAJB5, DNAJB9, DNAJC3, DUSP2, EDEM1, EIF4EBP1, ELMO1, ELOVL5, ELOVL6, EPHX2, FAM117A, FAM133B, FASN, FDPS, FICD, FKBP2, FYN, GLDC, GMPPB, GPT2, GTF2IRD2, HERPUD1, HIVEP2, HMGCR, HMGCS1, HSD17B7, HSP90B1, HSPA5, HYOU1, IDI1, IKZF3, IL17RC, IL21R, IL23A, IL32, INSIG1, IRAK2, IRX3, ITM2C, JDP2, KCNG3, KSR2, LAX1, LBH, LIPC, LONRF1, LPAR5, LYPD3, LZTS1, MAGT1, MANF, MAPRE2, MIS12, MRPS27, MSMO1, MSTO1, MTA3, MTHFD2, MTHFR, MTMR4, MVD, NDFIP1, NFKB2, NFKBID, NFXL1, NPTX2, NR4A1, NR4A3, NT5E, OGT, P4HB, PCYT2, PDIA3, PDIA4, PDIA6, PER1, PGGHG, PHGDH, PHLDA1, PITPNM1, PLK3, PMAIP1, POU2AF1, PPIB, PRKCH, PSAT1, PTGER4, PTPN14, PTPN6, PXK, PYCR1, QPCTL, RABEPK, RFC1, RFX2, RFX8, RGCC, RIC8A, RMI2, S100A10, SCD, SDCBP, SDF2L1, SEC61B, SEL1L, SELENOK, SESN2, SETX, SFXN1, SH2D2A, SH2D6, SHC4, SHMT2, SLC1A4, SLC1A5, SLC35B1, SLC3A2, SLC6A9, SLC7A11, SNX22, SQLE, SRGN, ST6GALNAC4, STARD4, STC2, SUB1, SYVN1, TBC1D16, TMED7, TNFSF14, TNS3, TRIB1, TRIB3, TTF1, UBASH3B, UGDH, ULBP1, VAMP1, VEGFA, VLDLR, WARS1, XAF1

Column: FEB4-9999-0-s001.xlsx-Nascent_RNA_seq_PMA_Ionomycin-Nascent_RNA_sequence_results_after_PMA_and_Ionomycin_treatment
Genes (1852): AARS1, AASDH, ABAT, ABCA4, ABCC12, ABCD3, ABHD18, ABHD6, ABI2, ABL2, ABRACL, ABRAXAS2, ABTB2, ACBD3, ACOXL, ACTR1B, ACTR2, ACVR1, ACVR2A, ADAM10, ADAM17, ADAM19, ADAM8, ADAM9, ADARB1, ADGRA3, ADM2, ADO, ADORA2B, AFAP1, AFDN, AFF4, AFTPH, AGA, AGFG1, AGK, AGO2, AGO3, AGPAT3, AGPAT4, AHCYL1, AHDC1, AIG1, AKAP10, AKIRIN2, AKT3, ALAS1, ALCAM, ALDH18A1, ALDH1A2, ALDH5A1, ALG11, ALG2, ALG5, ALKBH1, ALKBH3, ALKBH8, ALOX12B, ALOX5AP, AMBRA1, AMMECR1L, AMN1, ANAPC16, ANKFN1, ANKH, ANKRD11, ANKRD13C, ANKRD28, ANKRD33B, ANKRD6, ANP32E, ANTXR2, ANXA2, AOPEP, AP1G1, AP1S3, AP2B1, AP3B1, AP3M2, AP4E1, APBA3, APBB2, APC, APIP, APLF, APLP2, APMAP, APOBEC3G, APOBEC3H, APOL6, APPBP2, APPL2, AQR, ARAP2, ARC, ARCN1, AREL1, ARF4, ARFGAP3, ARFGEF1, ARHGAP10, ARHGAP15, ARHGAP18, ARHGAP21, ARHGAP25, ARHGAP26, ARHGAP31, ARHGAP42, ARHGEF12, ARHGEF3, ARID3B, ARID4B, ARK2C, ARL1, ARL14EP, ARL4C, ARL5B, ARL6IP5, ARMC9, ARPC2, ARSG, ASAP1, ASB4, ASNS, ASS1, ASTL, ASXL2, ATAD2B, ATE1, ATF2, ATF3, ATF7IP2, ATG13, ATG14, ATG7, ATP11A, ATP11B, ATP11C, ATP1A3, ATP2A2, ATP2B1, ATP2B2, ATP2C1, ATP5MC3, ATP6AP2, ATP6V0A1, ATP6V0A4, ATP6V1B2, ATP6V1C2, ATP9A, ATRN, ATXN1, ATXN10, AUTS2, AVEN, AXDND1, B3GNT2, B4GALT1, B4GALT4, B4GALT5, BACH1, BACH2, BAIAP2, BATF3, BBC3, BBS9, BCAS2, BCAT1, BCL10, BCL2, BCL2A1, BCL3, BCL6, BCL6B, BCLAF1, BEND3, BEND4, BEX2, BHLHE40, BICD1, BICDL1, BIRC2, BIRC3, BLTP3A, BLTP3B, BMERB1, BMPR2, BNIP1, BNIP2, BRAF, BRWD1, BSDC1, BTAF1, BTBD10, BTBD19, BTBD3, BTBD9, BTG1, BTG2, BTN2A2, BTRC, BZW1, C1D, C1RL, C1orf198, C21orf91, C2CD3, C2orf92, C8orf76, CA4, CA5A, CACNA1E, CACNA1I, CALR, CALU, CAMK2D, CAMKK1, CAMLG, CAMSAP2, CANX, CAPN2, CAPZA1, CAPZA2, CARD11, CARNMT1, CARS1, CASP7, CAST, CBFB, CBL, CBLB, CCDC174, CCDC186, CCDC32, CCDC62, CCDC69, CCNI, CCNT1, CCNYL1, CCR4, CCRL2, CCZ1, CD226, CD247, CD274, CD28, CD44, CD58, CD59, CD6, CD69, CD82, CD83, CD84, CD96, CDC123, CDC14A, CDC42BPA, CDC6, CDC73, CDK17, CDK19, CDK2AP2, CDKL5, CDKN1A, CEBPB, CEBPG, CECR2, CELF2, CEMIP2, CEP120, CEP135, CFAP161, CFAP44, CFDP1, CFLAR, CHAC1, CHCHD6, CHD2, CHD4, CHD7, CHMP4B, CHST15, CHST2, CHSY1, CHTF8, CIAO2A, CISD2, CLASP1, CLEC16A, CLEC2B, CLIC4, CLINT1, CLIP4, CLMP, CLPX, CLTC, CLU, CMTM6, CNIH1, CNIH3, CNOT10, CNOT4, CNOT9, CNTRL, COG3, COG5, COG6, COL1A1, COL27A1, COLEC12, COMMD1, COPA, COPB1, COPB2, COPS2, COPS7B, COQ10B, CORO1C, COX10, COX7A2L, COX7B, COXFA4L2, CPAP, CPD, CPNE5, CPPED1, CPSF7, CRADD, CREB1, CREB3L2, CREB5, CREBBP, CRELD1, CRELD2, CRTAM, CRTC3, CRY1, CSGALNACT2, CSNK1A1, CSNK1G1, CSNK1G3, CSNK2A1, CSNK2A2, CSRNP1, CSRNP2, CST7, CTBS, CTDP1, CTNNA1, CTNNAL1, CTNNB1, CTNNBL1, CTSB, CTSH, CTTN, CTTNBP2NL, CUBN, CUEDC1, CUL5, CUX2, CXXC5, CYLD, CYP2R1, CYTH3, CYTH4, DAAM1, DAD1, DAGLA, DCAF13, DCAKD, DCP1A, DCP2, DCUN1D1, DDIT3, DDOST, DDR2, DDX10, DDX3X, DDX3Y, DDX50, DDX6, DDX60, DENND4A, DENND4C, DENND5A, DENR, DERL2, DESI1, DGKD, DGUOK, DHRS3, DHX35, DIP2A, DIP2B, DLC1, DLG4, DLGAP1, DLGAP4, DMBT1, DMGDH, DMXL1, DNAAF9, DNAJA2, DNAJB11, DNAJB5, DNAJB9, DNAJC1, DNAJC10, DNAJC15, DNAJC27, DNAJC3, DNM1L, DNMBP, DNMT3A, DOCK10, DOCK11, DOCK2, DOCK3, DOCK5, DOCK9, DOK2, DONSON, DOP1B, DPF3, DPY19L4, DSCAML1, DSE, DSTN, DSTYK, DTNB, DUSP10, DUSP11, DUSP14, DUSP16, DUSP2, DUSP22, DUSP5, DUSP6, DUX4, DYNC1LI1, DZIP3, E2F3, EAPP, EBF2, ECD, ECE1, ECPAS, EDC3, EDEM1, EFCAB8, EFHD2, EGFL7, EGR1, EGR2, EGR3, EGR4, EHD4, EIF1, EIF2AK3, EIF2S2, EIF2S3, EIF4E, EIF4E3, EIF4EBP1, EIF4G3, ELK1, ELK3, ELOC, EMC3, EML4, EML6, EMP3, ENC1, ENPP1, ENSA, ENTPD7, EOMES, EPAS1, EPB41L4B, EPC1, EPC2, EPG5, EPN2, EPRS1, EPS15, ERBIN, ERCC6, ERCC6L2, ERGIC2, ERN1, ERO1B, ERP44, ESCO1, ESPN, ESYT2, ETF1, ETFDH, ETS2, ETV5, EVA1C, EXO1, EXOC6, EXOG, EXOSC8, EXT2, EXTL3, EZH2, EZR, F3, FAAH2, FAF1, FAM107B, FAM167A, FAM193A, FAM219A, FAM222B, FAM3C, FAM91A1, FAR1, FARP2, FASLG, FBLN7, FBRS, FBXL20, FBXL3, FBXO11, FBXO16, FBXO28, FBXO32, FBXO34, FBXO36, FBXO48, FBXO8, FBXW11, FDX1, FGD4, FGFR1, FGR, FHAD1, FKBP15, FKTN, FLACC1, FLT1, FMNL1, FMNL3, FNDC3A, FNDC3B, FNTA, FOS, FOSL2, FOXB1, FOXO6, FOXP1, FRA10AC1, FRMD3, FRMD4A, FRS2, FTH1, FTO, FURIN, FUT8, FXN, FXYD2, FXYD5, FYN, FZD7, GAB2, GABPB1, GADD45A, GADD45B, GALK2, GALNT10, GALNT11, GARRE1, GATA3, GATAD2B, GBF1, GBP3, GCH1, GCLC, GCNA, GDPD1, GEMIN8, GFOD1, GFPT1, GGN, GGT7, GHITM, GIGYF2, GINS4, GLB1, GLDC, GLS, GMDS, GMIP, GNA12, GNA13, GNA15, GNAI3, GNAO1, GNB1, GNG4, GNG5, GNPDA1, GNPNAT1, GOLGA4, GOLGA5, GOLGB1, GOLPH3, GON4L, GORASP2, GOSR1, GOT1, GPAT4, GPATCH2, GPATCH2L, GPATCH8, GPBP1, GPHN, GPN1, GPR107, GPR108, GPR137B, GPR161, GPR3, GPR55, GPR65, GPR68, GPR75-ASB3, GPT2, GRAMD2A, GRAMD2B, GSDME, GSR, GSTO1, GTF2B, GTF2IRD2, HACD2, HADHB, HAPSTR1, HAVCR2, HBP1, HBS1L, HCAR1, HDAC7, HDC, HECTD1, HECW2, HEG1, HELZ, HELZ2, HERC1, HERC4, HERPUD1, HES4, HEXB, HGSNAT, HHAT, HIGD1A, HIP1, HIPK2, HIVEP1, HIVEP2, HIVEP3, HLA-A, HLA-B, HLCS, HM13, HMCES, HMG20A, HMGCS1, HMGXB3, HNRNPC, HOMER1, HOOK3, HOXA2, HPCAL1, HPRT1, HRH1, HSCB, HSD17B11, HSP90B1, HSPA13, HSPA5, HSPA9, HUWE1, HVCN1, HYCC2, HYOU1, IAH1, IARS1, ICA1L, ID2, ID3, IER2, IER3, IER5, IFFO2, IFNAR1, IFNGR2, IFRD1, IFT43, IFT52, IGBP1, IGF2BP3, IGSF3, IKZF1, IKZF3, IL10RB, IL15RA, IL16, IL17RB, IL17RC, IL1RAP, IL21R, IL23A, IL27RA, IL2RA, IL2RB, IL31RA, IL4R, ILRUN, INHBE, INO80D, INTS4, INTS9, IPO11, IQCB1, IQCK, IQCN, IQGAP1, IRAG2, IRAK2, IRF2, IRF2BP2, IRF8, ISG20, IST1, ITCH, ITGA1, ITGAE, ITGAV, ITGB1, ITK, ITPKA, ITPKB, ITPR1, ITPRID2, ITSN2, IZUMO2, JAK1, JAK2, JAK3, JARID2, JAZF1, JDP2, JMJD1C, JUN, JUND, KAT6B, KATNBL1, KATNIP, KBTBD2, KBTBD8, KCMF1, KCNAB1, KCNG3, KCNH8, KCNK1, KCNK5, KCNN1, KCNN3, KCTD16, KCTD20, KCTD9, KDM1B, KDM3A, KDM5A, KDM5B, KDM6A, KDM6B, KDM7A, KDSR, KIAA0232, KIAA0513, KIAA1549, KIF13B, KIF16B, KIF1B, KIF20B, KIF21B, KIF3B, KIFAP3, KIFC3, KLF10, KLF6, KLF9, KLHDC10, KLHL24, KLHL27, KLHL28, KLHL5, KLHL6, KLRD1, KMT5B, KPNA1, KPNA4, KRAS, KSR1, LAMP3, LAPTM4A, LARS1, LASP1, LATS1, LATS2, LAX1, LBH, LCLAT1, LCP2, LEMD3, LEPROTL1, LFNG, LGALS1, LGALS8, LGALSL, LHFPL3, LIF, LIMA1, LIMD2, LIPC, LITAF, LMAN1, LMBRD1, LMNB1, LMTK2, LPGAT1, LPIN1, LPXN, LRCH1, LRCH3, LRRC2, LRRC8B, LSG1, LTB, LTBP1, LTK, LTV1, LUZP1, LYPLA1, LYRM1, LYRM2, LYSMD3, LYST, MACF1, MACO1, MAFF, MAGT1, MAML2, MAML3, MAMLD1, MAN1A2, MANF, MAP1LC3B, MAP2K1, MAP2K3, MAP2K4, MAP3K14, MAP3K2, MAP3K20, MAP3K4, MAP3K8, MAP4K4, MAPK6, MAPK8, MAPRE2, MARCHF7, MARK3, MAST4, MASTL, MB21D2, MBD2, MBD6, MBIP, MBNL2, MBP, MCCC2, MCF2L2, MCL1, MCM10, MCM6, MCPH1, MCUR1, MDGA1, MEAF6, MED13, MED17, MED19, MED23, MED27, MEF2A, MEF2D, MESD, METTL16, METTL2B, METTL6, METTL9, MFN1, MFSD6, MGLL, MGST3, MICAL2, MICU1, MIDN, MIER3, MINDY2, MINDY3, MIS12, MISO1, MKLN1, MLKL, MMADHC, MON2, MORF4L2, MPHOSPH8, MPZL3, MR1, MRAP, MRC2, MREG, MRPL39, MRPL48, MRPS27, MRPS35, MRTFA, MSH2, MSH3, MSN, MSX1, MT2A, MTDH, MTF2, MTFR1, MTHFD1L, MTHFD2, MTMR1, MTMR12, MTMR2, MTMR3, MTPAP, MTURN, MUC12, MYDGF, MYL12B, MYO1B, MYO5A, N4BP2, N4BP2L1, N4BP2L2, N4BP3, NAB1, NAB2, NAMPT, NANOS3, NANS, NAP1L1, NARS1, NBAS, NBN, NBPF14, NBR1, NCBP3, NCEH1, NCK2, NCKAP1, NCOA2, NCOA3, NCOA7, NDC1, NDFIP1, NDFIP2, NDRG4, NDUFA1, NDUFC1, NDUFS1, NDUFS4, NECTIN2, NEDD4, NEDD4L, NEDD9, NEK8, NEMF, NEMP1, NEMP2, NEO1, NF1, NFAT5, NFATC2, NFATC3, NFE2L2, NFIX, NFKB1, NFKB2, NFKBIA, NFKBID, NFKBIE, NFX1, NFXL1, NINJ1, NINJ2, NLGN4X, NLK, NLRP1, NME7, NOTCH2, NOVA1, NPC1, NPEPPS, NPL, NPTN, NR2C1, NR4A1, NR4A3, NRAS, NRDE2, NRF1, NRIP3, NRP1, NSMAF, NSMCE1, NSRP1, NSUN6, NT5C2, NT5E, NTN1, NTRK1, NTSR1, NUB1, NUFIP1, NUMB, NUP153, NUP93, NUS1, OCIAD1, OCIAD2, OGDH, OGT, OPA1, OPTN, ORC3, OSBP, OSBPL11, OSBPL3, OSBPL6, OSBPL8, OSBPL9, OSGIN1, OSGIN2, OSTC, OTUD4, OTUD7B, P2RX1, P2RX7, P4HA2, PAIP2, PAK1, PALD1, PANX1, PAOX, PAPOLG, PAPSS1, PARD6B, PARL, PARP11, PARP8, PATL1, PBRM1, PBX4, PCBP3, PCCA, PCNP, PCNX1, PDCD4, PDE1B, PDE4A, PDE4DIP, PDE6D, PDGFA, PDHX, PDIA3, PDIA4, PDIA5, PDIA6, PDS5A, PDSS2, PDXK, PDZD9, PEAK1, PELI1, PER1, PFDN2, PGBD5, PGLYRP4, PGM1, PGM2, PGM3, PHAX, PHC1, PHC3, PHEX, PHF19, PHF21A, PHGDH, PHLDA1, PHLDB1, PHLPP1, PHLPP2, PI4KA, PIBF1, PIGL, PIK3C3, PIK3CA, PIK3R1, PILRA, PIM3, PIP4K2A, PKD2, PKM, PLA2G2C, PLA2G4C, PLAA, PLEKHA1, PLEKHA5, PLEKHG6, PLEKHH1, PLEKHM3, PLK3, PLPP1, PLTP, PMAIP1, PNISR, PNPLA8, PNPT1, PNRC1, POC1B, POFUT3, POGZ, POM121, POMGNT2, POMK, POMP, POU2AF1, POU2F2, POU6F1, PPFIBP1, PPFIBP2, PPIB, PPIF, PPIL1, PPME1, PPP1R12A, PPP1R15A, PPP1R16B, PPP2CB, PPP2R2A, PPP2R5C, PPP3CA, PPP3CB, PPP3CC, PPP4R2, PPTC7, PRDM1, PRDM16, PRDM8, PRDX1, PRELID2, PREX1, PRKAG2, PRKAR1B, PRKAR2A, PRKCE, PRKCI, PRKD3, PRNP, PRPF39, PRRC1, PRRC2C, PSAT1, PSD, PSEN1, PSMB1, PSMB7, PSMC6, PSMD12, PSMD14, PSME4, PTGS1, PTK2, PTK2B, PTPN1, PTPN11, PTPN14, PTPN3, PTPRC, PTPRE, PTPRJ, PUDP, PUM1, PURB, PXK, PXN, PYGB, PYROXD1, QKI, QRSL1, QSOX1, QTMAN, RAB12, RAB17, RAB1A, RAB39B, RAB3GAP1, RAB5A, RAB5B, RAB6A, RAB8B, RAB9A, RABEP1, RABEPK, RABIF, RAD21, RAD23B, RALA, RALB, RALGAPA1, RALGPS2, RAP1A, RAPGEF1, RAPGEF2, RAPH1, RARA, RASGEF1A, RASGEF1B, RASGRF2, RB1CC1, RBBP5, RBBP8, RBFOX2, RBM18, RBM19, RBM25, RBM39, RBM48, RBMS1, RBMS2, RBPJL, RCAN3, RCOR1, RCSD1, REEP3, REL, RELB, REST, RETREG1, RFC1, RFLNA, RFTN1, RFTN2, RFX8, RGCC, RGS20, RGS3, RGS6, RHBDL3, RHOB, RIMKLB, RIOK1, RIOK3, RIPOR3, RMND5A, RMP64, RNASEL, RNF103-CHMP3, RNF111, RNF121, RNF139, RNF157, RNF19A, RNF2, RNF216, RNF24, ROCK1, ROR1, RP9, RPAP3, RPF2, RPN1, RPRD1A, RPS10-NUDT3, RPS6KA3, RPS6KA5, RPS6KB1, RPS6KC1, RPTOR, RRAS2, RREB1, RRM2B, RRP12, RRP15, RSBN1L, RSL24D1, RTN4, RUNX2, RUNX3, RUSC2, RXRA, RYBP, RYK, S1PR4, SACM1L, SAMD8, SARAF, SAT1, SAV1, SCAMP5, SCFD1, SCFD2, SCNN1A, SCNN1B, SCRN1, SCUBE3, SDCBP, SDF2L1, SDF4, SDHB, SEC11C, SEC13, SEC23A, SEC23B, SEC24A, SEC24B, SEC24C, SEC24D, SEC31A, SEC61A1, SEC61A2, SEC61B, SEC61G, SEC62, SEC63, SECISBP2, SECISBP2L, SEL1L, SEL1L3, SELENOF, SELENOK, SELENOS, SELENOT, SEMA4A, SEMA4D, SEMA7A, SENP6, SEPTIN11, SERAC1, SERINC1, SERP1, SERPINB8, SERPINE1, SERPINE2, SERTAD1, SESN2, SETD7, SETX, SFMBT1, SFMBT2, SFTPB, SGK1, SGMS1, SGPL1, SH2B3, SH2D2A, SH2D3C, SH3BGRL3, SH3BP5, SH3GLB1, SH3KBP1, SH3RF1, SH3RF2, SH3RF3, SHC4, SHISA9, SHLD1, SHMT2, SIAH2, SIK2, SIK3, SIL1, SIPA1L1, SIRAL1, SIRPG, SIRT1, SKAP1, SKI, SKIL, SKP1, SLAIN2, SLAMF1, SLC10A7, SLC12A6, SLC17A5, SLC1A4, SLC20A2, SLC22A1, SLC22A11, SLC22A4, SLC25A26, SLC2A3, SLC30A5, SLC30A9, SLC31A1, SLC31A2, SLC32A1, SLC33A1, SLC35A3, SLC35B1, SLC35B3, SLC35D1, SLC35D4, SLC35F2, SLC35G2, SLC37A3, SLC38A1, SLC38A2, SLC39A14, SLC39A9, SLC4A1AP, SLC6A9, SLC7A1, SLC7A11, SLC7A5, SLC7A7, SLC9A2, SLC9A7, SLC9A8, SLC9A9, SLC9D1, SLFN11, SLFN5, SLK, SMAD3, SMAD4, SMAD7, SMAP1, SMAP2, SMARCA5, SMARCAD1, SMARCC1, SMARCD3, SMC5, SMCO4, SMNDC1, SMOX, SMS, SMURF1, SMYD2, SND1, SNRPB2, SNX10, SNX13, SNX14, SNX2, SNX22, SNX25, SNX27, SNX3, SNX33, SON, SOS2, SOX13, SOX4, SP100, SPAG1, SPATA31G1, SPATA6, SPCS2, SPCS3, SPPL2A, SPRED1, SPRED2, SPRTN, SPRY1, SPRY4, SPSB1, SPTB, SPTLC1, SPTLC2, SRA1, SRGN, SRSF4, SS18, SSR1, SSR3, SSUH2, ST6GAL1, ST7, ST7L, ST8SIA4, STAM2, STARD3NL, STARD4, STARD5, STAT3, STAT4, STAT6, STAU1, STC2, STK38L, STK4, STK40, STON2, STRN, STT3A, STX11, STX12, STX18, STX1A, STX3, STX5, STX6, SUB1, SUCLA2, SUCO, SUMO1, SUN1, SUPT3H, SUPT7L, SURF4, SUSD1, SUSD4, SV2C, SVIL, SVOPL, SWAP70, SYAP1, SYF2, SYNJ1, SYNJ2, SYTL1, TAB3, TAF11, TAF1A, TAF2, TAF3, TAFA2, TAGLN3, TAMALIN, TAMM41, TANGO6, TANK, TAOK1, TAOK3, TAPBPL, TARS1, TASP1, TAX1BP1, TBC1D1, TBC1D20, TBC1D22B, TBC1D23, TBC1D4, TBC1D7, TBCCD1, TBCK, TBL1X, TBXAS1, TCAF1, TCEA1, TCF7L2, TCP11L2, TDG, TDRD9, TEAD1, TERF2IP, TESPA1, TET2, TFE3, TGFBR2, TGIF1, TGS1, THADA, THAP12, THOC1, TIAM1, TIAM2, TIGAR, TIMM17A, TIMM23, TIPE1, TIPIN, TJAP1, TJP2, TK2, TLE4, TM2D1, TM6SF1, TM9SF2, TM9SF3, TMBIM6, TMC7, TMED10, TMED2, TMED5, TMED7, TMED9, TMEM132D, TMEM154, TMEM184C, TMEM217, TMEM243, TMEM267, TMEM273, TMEM39A, TMEM41B, TMEM50A, TMEM63C, TMEM92, TMOD1, TMPRSS13, TMPRSS3, TMSB4X, TNFAIP3, TNFRSF10B, TNFRSF1A, TNFRSF1B, TNFRSF4, TNFSF10, TNFSF14, TNFSF8, TNIP1, TNIP2, TNIP3, TNKS2, TNRC6B, TNS3, TNS4, TOP1, TOP2B, TOR1AIP1, TP53BP1, TP53BP2, TPD52, TPGS2, TPP2, TPST2, TPT1, TRA2A, TRAF1, TRAF3, TRAF4, TRAK1, TRAM1, TRANK1, TRAPPC8, TRAT1, TRIB1, TRIB3, TRIM24, TRIM37, TRIM38, TRIM44, TRIM5, TRIM67, TRIM71, TRIM9, TRIO, TRIP12, TRIP4, TRPC4AP, TSC22D1, TSC22D3, TSG101, TSHZ3, TSPAN5, TSPAN9, TSPYL2, TTBK2, TTC1, TTC19, TTC21A, TTC23, TTC27, TTC3, TTC33, TTF1, TTL, TTLL8, TUBA8, TUBD1, TUBE1, TULP2, TULP4, TUSC3, TUT4, TUT7, TXNDC11, TXNRD1, TYW1, UAP1, UBAC2, UBAP1, UBAP1L, UBASH3A, UBE2B, UBE2D1, UBE2E2, UBE2H, UBE2J1, UBE2Q2, UBE2R2, UBE2V2, UBL3, UBN2, UBQLN1, UBR1, UBR5, UBTD2, UBXN10, UBXN2B, UBXN4, UBXN7, UGDH, UGGT1, ULBP1, UPF2, UQCRC2, USO1, USP12, USP27X, USP32, USP33, USP34, USP37, USP49, USP54, USP8, USP9X, USP9Y, UTP20, UTP25, UTP6, UTRN, VAMP1, VCL, VDR, VEGFA, VEZF1, VEZT, VGF, VIM, VIRMA, VLDLR, VMP1, VOPP1, VPS13D, VPS37B, VPS41, VPS8, VWA8, WAPL, WARS1, WDFY1, WDFY3, WDR20, WDR25, WDR26, WDR33, WDR36, WDR44, WDR47, WDR48, WDR70, WHAMM, WHRN, WIPI2, WNK1, WNT10A, WNT4, WWC3, XIAP, XPO4, XPOT, XRCC2, XRN1, XRRA1, YAF2, YARS1, YARS2, YES1, YME1L1, YTHDF3, ZBED3, ZBTB11, ZBTB21, ZBTB5, ZC2HC1C, ZC3H11A, ZC3H12A, ZC3H14, ZC3H8, ZC3HAV1, ZC3HC1, ZCCHC10, ZCWPW2, ZDHHC17, ZFAND3, ZFAND6, ZFC3H1, ZFP36L1, ZFP69B, ZFR2, ZFYVE16, ZFYVE9, ZHX2, ZMPSTE24, ZMYM2, ZNF106, ZNF207, ZNF260, ZNF345, ZNF430, ZNF445, ZNF516, ZNF568, ZNF609, ZNF638, ZNF641, ZNF674, ZNF675, ZNF709, ZNF786, ZNF790, ZNF814, ZNFX1, ZNHIT6, ZNRF3, ZRANB1, ZRSR2, ZSWIM6, ZSWIM7, ZW10, ZWILCH, ZYX
